Paper: PMC11362552
Gene lists read by software from the paper's tables and supplementary files (Rummagene). Names were converted to human gene symbols, whatever the organism studied; row order is not kept.

Column: 41598_2024_71135_MOESM3_ESM.docx-0-Gene
Genes (6): IL6, IL17A, GAPDH, IL4, CCR2, CCL2
